Paper: PMC5329162
Gene lists read by software from the paper's tables and supplementary files (Rummagene). Names were converted to human gene symbols, whatever the organism studied; row order is not kept.

Column: CAS-108-216-s010.xlsx-Sheet1-Unnamed_1
Caption: gene normalized to ACTB. Primers used for the study are listed in Supplementary Table **S1**  Table S1. Primer sequences for RT‐PCR  Click here for additional data file
Genes (26): TWIST2 CDH1 PDPN SIX1 KRT4 TWIST1 IVL TGFBI ALDH1A1 TGFBR1 FLG NGFR PTPRZ1 ACTB TP63 TGFB2 ZEB1 SBSN SOX2 SNAI2 ZEB2 LGR6 VIM TGFBR2 SCEL SOX4
